Paper: PMC5869081
Gene lists read by software from the paper's tables and supplementary files (Rummagene). Names were converted to human gene symbols, whatever the organism studied; row order is not kept.

Column: v1.xml-Table_1-Protein
Genes (5): ALKBH5, FTO, METTL14, METTL3, WTAP
